Paper: PMC6857638
Gene lists read by software from the paper's tables and supplementary files (Rummagene). Names were converted to human gene symbols, whatever the organism studied; row order is not kept.

Column: v1.xml-Table_3-Gene
Genes (46): TREM2, CXCL3, CXCL2, IRGM, ICOS, CXCR2, PDCD1, CCL23, CCL26, CCL3L1, MARCO, CCRL2, CD70, CD3G, KLRG1, GZMH, IL21R, PLAUR, GZMA, CCL18, IL18RAP, CXCL1, CCL4, GZMK, CXCR3, KLRK1, LILRA5, ITGAX, CCL3, CD2, TREM1, S100A12, SLC11A1, KLRC2, CXCR6, S100A8, NCR1, SH2D1A, CCL5, CD27, C9, LY9, IFNG, CHIT1, IL3RA, TNFRSF10C
